Paper: PMC6298409
Gene lists read by software from the paper's tables and supplementary files (Rummagene). Names were converted to human gene symbols, whatever the organism studied; row order is not kept.

Column: oncotarget-09-36750.nxml--Gene_symbol
Caption: Our data indicate that the expression of **2**  Pearson’s correlation coefficient analysis between DNA methylation and host gene expression in colon adenocarcinoma tissuesBEX5C2orf73CCDC149CCNG2CLCN5cg07605754cg07452499COL20A1CRABP1CYYR1EFHD1ESPNLGPR37L1cg17219660HLA-DPB2IGFBP7cg03984758KIAA1217cg10116636cg17646571cg26526047LAMA1LRMPLTBLYPD1MAD2L2MMP25NEO1OAS1OTPPAGE4PAX6PCSK6PVRL4RNASEH1SCN3Bcg03112631SCNN1DSGPP2SLIT3SNORD24ZNF211ZNF350cg27565719cg25782003cg26498020
Genes (33): BEX5, CCDC149, CCNG2, CIMIP6, CLCN5, COL20A1, CRABP1, CYYR1, EFHD1, ESPNL, GPR37L1, IGFBP7, IRAG2, KIAA1217, LAMA1, LTB, LYPD1, MAD2L2, MMP25, NECTIN4, NEO1, OAS1, OTP, PAGE4, PAX6, PCSK6, RNASEH1, SCN3B, SCNN1D, SGPP2, SLIT3, ZNF211, ZNF350
